Paper: PMC4683974
Gene lists read by software from the paper's tables and supplementary files (Rummagene). Names were converted to human gene symbols, whatever the organism studied; row order is not kept.

Column: 12861_2015_96_MOESM1_ESM.xlsx-S3-Supplemental_Table_S3_ICM_TE_predominat_gene_list_Breakdown_of_genes_exclusivley_expreesed_in_ICM_and_TE_after_filtering_data_against_backgoround_genes
Genes (2047): A2M, AAAS, AASDHPPT, AASS, ABCA3, ABCB6, ABCC2, ABCF2, ABHD16A, ABLIM1, ABO, ABR, ACADM, ACBD6, ACLY, ACOT11, ACOX1, ACP6, ACSM4, ACSS3, ACTA2, ACTG2, ACTN4, ACTR10, ACTR1B, ADAM19, ADAMTS1, ADCY6, ADD2, ADGRG6, ADI1, ADIPOR2, ADM, ADORA2B, AEBP2, AFG1L, AGFG1, AGRN, AIFM1, AKAP1, AKAP6, AKT2, AKT3, AKTIP, ALAD, ALAS1, ALDH4A1, ALG1, ALG10, ALG8, ALG9, ALKBH1, ALKBH2, ALYREF, AMDHD1, AMFR, AMT, ANKMY2, ANKRD49, ANKZF1, ANO10, ANO8, ANO9, ANP32A, ANP32E, ANXA7, ANXA8, AP1AR, AP1B1, AP1G2, AP1S2, AP3S1, AP3S2, APEX1, APH1A, APLP2, APOBEC3B, APOH, APOL3, APP, APPBP2, APPL2, AQP11, ARF6, ARFGEF1, ARFIP1, ARGFX, ARHGAP1, ARHGAP12, ARHGAP15, ARHGAP9, ARHGEF5, ARIH2, ARL13B, ARL4A, ARL6IP6, ARMC5, ARMC7, ARPC1B, ARPC3, ARPC4, ARPP21, AS3MT, ASB6, ASF1A, ASF1B, ASMTL, ASPHD2, ASPM, ATF3, ATG13, ATG9A, ATIC, ATL3, ATM, ATMIN, ATN1, ATOSB, ATOX1, ATP1A1, ATP23, ATP2B4, ATP5F1D, ATP5F1E, ATP5MK, ATP5PB, ATP5PO, ATP6V0D1, ATP6V1C1, ATP6V1C2, ATR, AUP1, AURKAIP1, AVIL, AWAT1, AXIN1, B2M, B3GALT6, B3GNT2, BAG5, BAG6, BANF1, BANP, BASP1, BBS12, BBS2, BCAT2, BCKDHA, BCL10, BCL2L13, BCLAF1, BCOR, BECN1, BEX2, BID, BIN2, BIRC3, BLCAP, BLM, BLOC1S1, BLOC1S2, BLOC1S5, BMP2, BMP6, BMP7, BMPER, BNIP3L, BOK, BOLA3, BPIFA1, BPNT2, BRD7, BRD9, BRI3, BSDC1, BTAF1, BTBD1, BTBD3, BTBD6, BTG1, BTG3, BTN3A2, BUB1, BUB1B, BUD31, C1QTNF3, C1R, CACNA1G, CALCA, CALHM2, CALR, CAMK2A, CAMK2D, CAMK2G, CAMK2N2, CAMSAP1, CAMTA1, CANT1, CAPG, CAPN11, CAPN5, CAPN6, CAPRIN1, CAPZA1, CAPZB, CARD10, CARD19, CARMIL1, CARMIL2, CARNS1, CASP8AP2, CAV1, CAV2, CBR1, CBS, CC2D1A, CCDC112, CCDC125, CCDC126, CCDC127, CCDC28A, CCDC28B, CCDC42, CCDC85B, CCDC85C, CCDC93, CCN2, CCNA1, CCNB1, CCNB1IP1, CCNB2, CCNC, CCNDBP1, CCNE1, CCT4, CD1A, CD2AP, CD2BP2, CD300LG, CD302, CD33, CD36, CD47, CDA, CDC20, CDC25C, CDC37, CDC42, CDC42BPG, CDC42SE1, CDC6, CDC73, CDH24, CDHR1, CDK11B, CDK2, CDK5RAP2, CDK9, CDKAL1, CDKL1, CDKN2D, CDS2, CDYL2, CEBPZ, CENPF, CENPL, CENPU, CEP120, CFAP184, CFAP36, CFL2, CHAC1, CHCHD1, CHCHD4, CHD1L, CHD4, CHERP, CHKB, CHML, CHMP1B, CHPT1, CHRAC1, CHRD, CIDEB, CILP2, CISD1, CITED2, CKAP2, CKS1B, CLASRP, CLDN14, CLDN15, CLMP, CLN3, CLN5, CLN6, CLNS1A, CLPTM1L, CLPX, CLTRN, CMPK1, CMTM3, CNEP1R1, CNIH3, CNKSR3, CNOT12, CNOT8, CNTFR, COG2, COG3, COL18A1, COL1A1, COL1A2, COL4A1, COL9A2, COMMD1, COMMD6, COPG1, COPS3, COPZ1, COQ5, COQ8B, CORO7, COX11, COX19, COX20, COX6B1, COX6C, COX7B, COX7C, COX8A, COXFA4, CPLX1, CPNE7, CPT2, CRBN, CREB3L1, CREBBP, CREBL2, CREBZF, CRHR2, CRMP1, CROCC, CRTAP, CRYBB1, CRYBG2, CRYBG3, CRYL1, CRYM, CSE1L, CSKMT, CSNK1G3, CSNK2A2, CSTF2, CSTF2T, CTNNB1, CTNNBL1, CTNND1, CTPS1, CTSA, CTSC, CTSD, CTSF, CTSH, CTSL, CTTN, CTU1, CUEDC2, CUL2, CUX2, CWC15, CWC22, CXCL14, CXCL5, CXCR4, CYB561D1, CYB5B, CYB5R1, CYB5R3, CYFIP1, CYP1A1, CYP20A1, CYP2S1, CYRIA, CYTH2, DACT1, DAP, DBI, DBN1, DCAF11, DCHS1, DCK, DCTN2, DCTN6, DCTPP1, DDB1, DDHD1, DDHD2, DDIT4, DDN, DDOST, DDRGK1, DDX10, DDX17, DDX24, DDX3Y, DDX51, DDX52, DDX56, DDX59, DENND2D, DENND3, DESI2, DFFA, DGKZ, DHRS11, DHRS7, DHX29, DHX36, DHX8, DHX9, DIABLO, DIAPH3, DIDO1, DIRAS1, DKC1, DKK3, DLAT, DLG5, DLGAP3, DLX3, DMAP1, DMBT1, DMTN, DNAJB11, DNAJB12, DNAJC12, DNAJC13, DNAJC14, DNAJC16, DNAJC18, DNAJC19, DNAJC30, DNASE1L1, DNM1L, DNM2, DNMBP, DOCK5, DOCK7, DOK5, DONSON, DOP1A, DPEP1, DPF2, DPH5, DPPA2, DPPA4, DPYSL2, DPYSL5, DRC9, DSP, DST, DTNBP1, DTWD2, DTX3, DUSP1, DYNC1I2, DYNLT1, DYNLT3, E2F1, EAPP, EBP, ECI2, EDEM2, EDN3, EDNRA, EEA1, EEF1AKMT1, EGFL7, EGR1, EID3, EIF1B, EIF2AK1, EIF2AK4, EIF2S2, EIF3B, EIF3G, EIF3L, EIF4A1, EIF4A2, EIF4A3, EIF4B, EIF4ENIF1, EIF4G1, EIF5, EIF6, ELAVL1, ELF2, ELK1, ELL, ELMOD1, ELOA, ELOVL4, ELP3, ELP4, EME1, ENAH, ENDOD1, ENHO, ENO1, ENPP1, ENPP3, ENTR1, EPB41L1, EPB41L2, EPC2, EPHA1, EPHB4, EPRS1, EPS15, EPS8L1, ERAL1, ERBIN, ERCC8, ERGIC1, ERI3, ERO1A, ESF1, ESPL1, ETFDH, ETV1, ETV5, EVI2B, EVI5L, EWSR1, EXO5, EXOC2, EXOC4, EXOC6, EXOSC10, EXOSC4, EXPH5, EYA2, EZH1, F13A1, F2, FAABTP, FABP3, FADS2, FAF2, FAHD1, FAHD2A, FAM110A, FAM114A1, FAM117B, FAM151B, FAM177A1, FAM53C, FANCE, FAR2, FARS2, FARSB, FASN, FASTKD4, FBN2, FBXL12, FBXL14, FBXO28, FBXO38, FBXO42, FBXO8, FBXW7, FCRL4, FEM1A, FEM1B, FEN1, FEZ1, FGF12, FGFR2, FH, FHIP2B, FIBP, FIGLA, FIGNL1, FKBP15, FKBP1A, FLCN, FLNB, FLOT2, FLRT2, FLT3, FLVCR2, FN1, FNDC3A, FNTB, FOSB, FOXC2, FOXR1, FTSJ1, FUBP1, FUT8, FXR1, FXR2, FYN, FYRD1, FZD3, FZD4, FZR1, G3BP2, GABARAPL1, GABARAPL2, GADD45G, GALM, GAPVD1, GAR1, GART, GATA4, GATAD1, GBE1, GCH1, GDE1, GDI1, GEMIN4, GET1, GFOD2, GFPT2, GGA3, GGNBP2, GIMAP4, GINS4, GIT1, GJA1, GJB1, GJB3, GJC2, GK, GLDC, GLG1, GLIPR1, GLIS2, GLMN, GLOD4, GLRX2, GM2A, GMNN, GNB1, GNB3, GNG11, GNG4, GNPTG, GOLGA4, GOLGA5, GOLT1B, GOT1, GOT2, GP1BA, GPAM, GPATCH11, GPATCH3, GPBAR1, GPBP1, GPBP1L1, GPC4, GPD1L, GPN3, GPR162, GPR31, GPR37L1, GPX1, GRB7, GRIPAP1, GRK6, GRP, GSC, GSTCD, GSTM1, GSTO1, GTF2I, GTF2IRD1, GTF3A, GTF3C1, GTF3C2, GTPBP2, GTSF1, GUF1, GULP1, GUSB, GYG1, GZMA, H2AJ, H2AZ1, H3-5, HACD3, HACD4, HACE1, HADH, HAO2, HBS1L, HDAC8, HDDC2, HDDC3, HEATR3, HELB, HEMK1, HEPACAM, HERC5, HERPUD1, HES1, HEXB, HEY1, HIF1A, HIP1, HK1, HK3, HMGA1, HMGB3, HMGN3, HMGXB3, HMOX1, HMOX2, HNF4A, HNRNPA1, HNRNPA1L2, HNRNPA2B1, HNRNPC, HNRNPF, HNRNPL, HOXB9, HOXC4, HPRT1, HPS3, HRH1, HS3ST5, HSD11B1L, HSP90AB1, HSPA14, HSPA4, HSPA5, HSPB8, HSPG2, HUWE1, IAH1, IBTK, ID2, IER3, IER3IP1, IER5, IFFO1, IFI30, IFITM2, IFT140, IFT54, IFT57, IFT80, IFT81, IFT88, IGF2BP1, IGFBP2, IHH, IK, IKBKB, IKZF5, IL1R2, IL20RA, IL2RA, IL4R, ILKAP, IMMP1L, IMPDH1, IMPDH2, INF2, ING5, INHBA, INO80B, INPP1, INPPL1, INSL3, INSR, INTS3, INTS5, INTS6, INTS9, IP6K2, IP6K3, IPCEF1, IPO9, IQCF2, IQGAP2, IQGAP3, IRAK1BP1, IRF5, IRF6, ISCA2, ISG20L2, ISL2, ISYNA1, ITGA5, ITGB1BP2, ITLN2, ITM2B, ITPKA, ITPRID2, JAKMIP2, JAML, JMJD6, JOSD1, JPH1, JUN, KANK2, KANK4, KAT8, KATNA1, KCNE5, KCNH2, KCNK1, KCNMB4, KCNT1, KCTD11, KCTD17, KCTD2, KCTD8, KDELR2, KDM2B, KIAA0586, KIF15, KIF18A, KIF1C, KIF20A, KIF20B, KIF23, KIF25, KIF27, KIF2C, KIF3C, KIF4A, KIFBP, KLC2, KLF13, KLF4, KLHL18, KLHL24, KLHL32, KLHL40, KLHL9, KLK10, KLK6, KMT5A, KPNA1, KPNA2, KRT14, KRT6C, KRT73, KSR1, KTI12, KYAT3, L3MBTL3, LAMA1, LAMB1, LAMP1, LAMTOR5, LAP3, LAPTM4B, LARP4, LARP6, LARP7, LARS1, LATS1, LBH, LBR, LCLAT1, LCMT1, LDAF1, LFNG, LGALS1, LHX2, LHX3, LIAS, LIMK1, LIN28A, LIN52, LINGO1, LINS1, LIPA, LIX1, LLGL2, LLPH, LMAN1, LMNA, LMNB1, LMO2, LMO7, LMTK1, LNP1, LNPK, LNX2, LOXL4, LPAR3, LPCAT4, LPGAT1, LPO, LRAT, LRATD1, LRIT2, LRP6, LRR1, LRRC10B, LRRC14, LRRC45, LRRC49, LRRC70, LRRC8E, LRRFIP1, LRRN2, LSG1, LSM14A, LSM3, LSM6, LSR, LTBP1, LTN1, LTV1, LXN, LY6E, LY6G5B, LYAR, LYLDT1, LYPD6B, LZTFL1, MACROH2A1, MAD2L1, MAF1, MAFB, MAFG, MAGEB16, MAGED1, MAGOH, MAGOHB, MAN2A1, MAN2A2, MANBAL, MAOB, MAP2K3, MAP3K8, MAP4, MAP4K2, MAP7D3, MAPK1IP1L, MAPRE2, MARCHF3, MARCHF5, MARCHF6, MARK3, MAT2A, MAT2B, MBTPS1, MC2R, MCAM, MCCC1, MCEE, MCF2L, MCM5, MCM7, MCUB, MCUR1, MDH2, MED19, MED20, MED30, MED4, MED8, MED9, MEF2B, MEGF6, MEIS2, MELK, MEMO1, MEPCE, MERTK, MESD, METAP1, METTL1, METTL13, METTL9, MFAP1, MFSD2A, MFSD6L, MGST1, MGST3, MICAL1, MID1IP1, MIER1, MIIP, MINK1, MIX23, MKRN1, MLEC, MLLT11, MLST8, MLX, MMD, MME, MMUT, MOB3B, MOBP, MOCS3, MON2, MORC4, MORN3, MOSPD2, MOSPD3, MOV10, MPHOSPH6, MPHOSPH8, MPP1, MPV17L, MRE11, MRI1, MRM2, MRPL16, MRPL17, MRPL18, MRPL2, MRPL22, MRPL30, MRPL34, MRPL4, MRPL45, MRPL46, MRPL48, MRPL51, MRPL52, MRPS14, MRPS16, MRPS18B, MRPS21, MRPS27, MRPS5, MSL3, MSRB1, MTCH1, MTERF1, MTERF3, MTF2, MTHFD1L, MTHFD2, MTIF3, MTMR14, MTMR6, MTMR9, MTPAP, MTRF1, MUS81, MXD1, MXI1, MXRA7, MYB, MYCN, MYD88, MYH1, MYL12B, MYL6B, MYL9, MYLIP, MYO19, MYO1C, MYO5C, MYOF, MYOZ1, NAA10, NAA25, NAA30, NAA38, NAA50, NAGA, NAGPA, NALCN, NANOG, NAP1L5, NARS1, NASP, NAT10, NAT9, NBN, NCAPG2, NCKIPSD, NCLN, NCOA3, NCOA6, NDC80, NDEL1, NDOR1, NDRG1, NDRG2, NDUFA1, NDUFA2, NDUFA5, NDUFA6, NDUFAB1, NDUFAF1, NDUFAF4, NDUFB11, NDUFB2, NDUFB4, NDUFB5, NDUFB8, NDUFS3, NDUFV1, NDUFV2, NEFM, NEIL3, NETO2, NEU1, NFAM1, NFATC3, NFKB1, NFKBIZ, NFYB, NGLY1, NHLRC2, NHLRC3, NICN1, NID1, NIF3L1, NINJ1, NIPAL1, NIPBL, NIPSNAP2, NIT2, NKAP, NKRF, NLE1, NME4, NMT2, NOB1, NOP14, NOP56, NOSTRIN, NPC1, NPC2, NPHP1, NPPB, NPPC, NPTN, NRBF2, NRF1, NRXN2, NSD1, NSD3, NSF, NSG2, NSL1, NSMCE1, NSMCE3, NTAN1, NUB1, NUBP1, NUCKS1, NUCLEOLIN, NUDC, NUDCD3, NUDT22, NUDT4, NUF2, NUFIP1, NUP160, NUP205, NUP214, NUP35, NUP42, NUP43, NUP50, NUP85, NUP93, NUTF2, NXNL2, OAT, OAZ1, OCA2, OFD1, OGFOD1, OLFML3, ORAI1, ORC3, ORC6, OSBPL5, OSBPL7, OSBPL8, OSER1, OSGEP, OSR2, OSTM1, OTUD4, OTUD5, OXA1L, P2RX4, PAF1, PAGE4, PAIP1, PAK1IP1, PAN3, PAPOLG, PARD3, PARD6B, PBRM1, PCBD1, PCBP4, PCDH8, PCED1B, PCF11, PCM1, PCP4L1, PCSK7, PDCD5, PDCL3, PDE12, PDE4B, PDE4DIP, PDHX, PDIA5, PDK4, PDRG1, PDSS1, PDZK1, PEA15, PEBP1, PECR, PEF1, PES1, PEX1, PEX12, PEX16, PEX19, PFKFB3, PFKL, PGAM5, PGAP3, PGAP6, PGLS, PGM3, PHB2, PHF11, PHF12, PHF20L1, PHF23, PHLDA2, PHOSPHO2, PI3, PI4K2A, PIF1, PIGH, PIGK, PIGO, PIGP, PIGU, PIK3C3, PIK3IP1, PINK1, PIP, PIP4K2C, PIP4P1, PIP5K1A, PITPNM1, PITRM1, PITX2, PJA2, PJVK, PKNOX1, PKP4, PLA2G15, PLA2G4A, PLA2G6, PLA2G7, PLAA, PLAT, PLAUR, PLCD3, PLCH1, PLD3, PLEKHF2, PLK2, PMPCA, PNKD, PNO1, PNPLA3, POGLUT2, POGLUT3, POGZ, POLDIP2, POLK, POLR1A, POLR2C, POLR2D, POLR2H, POLR2I, POLR3B, POLR3C, POLR3F, POLR3K, POMP, PPAN-P2RY11, PPARD, PPCDC, PPDPF, PPFIA4, PPIE, PPIG, PPIL1, PPM1A, PPM1E, PPP1R12C, PPP1R13L, PPP1R15A, PPP1R7, PPP2CB, PPP4C, PPP4R1, PPP6C, PPRC1, PPT1, PRC1, PRCC, PRDM1, PRDX1, PRELID3B, PREP, PRICKLE1, PRIMPOL, PRKAA1, PRKAG1, PRKCI, PRNP, PROCR, PRODH, PROS1, PRPF19, PRPF3, PRPF39, PRPS1, PRPSAP2, PRR12, PRR3, PRRG2, PRRT1, PRSS2, PSAP, PSD, PSEN1, PSKH1, PSMB2, PSMC1, PSMC3IP, PSMD10, PSMD14, PSME2, PSMG3, PSMG4, PSPC1, PSTPIP2, PTCD2, PTEN, PTGES2, PTGFRN, PTGR1, PTGR2, PTGS2, PTK2, PTMA, PTN, PTPN13, PTPRA, PTPRF, PTPRT, PTS, PUM2, PWP1, PWWP2A, PXMP4, PYCR1, QPCTL, R3HCC1, RAB13, RAB26, RAB3GAP1, RAB3IP, RAB4A, RAB4B, RAB6B, RAB7A, RAB7B, RAB9A, RABGEF1, RAC2, RACK1, RAD17, RAD9B, RANBP3, RANBP9, RAP1B, RARRES1, RARS2, RASA1, RASA2, RASSF1, RASSF7, RASSF8, RAVER1, RBM12B, RBM18, RBM23, RBM28, RBM4, RBM45, RBM5, RBMS1, RBPJ, RC3H1, RCC2, RCL1, RCN1, RCN2, RCOR2, REEP2, REL, RELA, REPIN1, RETREG2, REXO4, RFC4, RFC5, RGMB, RGS19, RGS2, RGS20, RGS4, RHBDF1, RHBDF2, RHOF, RHOT1, RHOU, RHOV, RICTOR, RIDA, RILPL2, RIMKLA, RIMS3, RIN2, RING1, RIOX2, RIPK2, RMND5B, RNASE1, RNASEH2C, RND1, RNF111, RNF112, RNF113A, RNF122, RNF13, RNF138, RNF139, RNF145, RNF149, RNF157, RNF166, RNF168, RNF2, RNF20, RNF216, RNF34, RNGTT, RNMT, RO60, RP1L1, RPA2, RPAP2, RPF2, RPIA, RPL14, RPL24, RPL31, RPL32, RPL35, RPL38, RPL6, RPL7A, RPL8, RPLP1, RPN2, RPP40, RPS12, RPS14, RPS6KA1, RPS9, RPUSD2, RRAD, RRAGA, RRM1, RRP12, RRP15, RRP8, RRS1, RTN4IP1, RXYLT1, RYR3, S100A14, S1PR5, SALL4, SAP130, SAP30, SAP30BP, SAR1B, SART1, SAT2, SBDS, SBNO2, SCAMP3, SCARA5, SCD5, SCFD2, SCHIP1, SCMH1, SCML4, SCN1B, SCN2A, SCN4B, SCNN1A, SCO1, SCPEP1, SCUBE3, SCYL3, SDC1, SDC2, SDC4, SDCBP, SDHA, SDHAF2, SEC11C, SEC14L4, SEC24D, SEC61B, SEL1L, SEL1L3, SELENOK, SELENOS, SELENOT, SEMA4A, SEMA5B, SEMA6C, SENP3, SEPHS1, SERGEF, SERP1, SERPINB2, SERPINB4, SERPINB6, SERPINE1, SERPINE2, SERTAD3, SESN1, SETD1A, SETD3, SEZ6, SF3B3, SFPQ, SFSWAP, SFT2D1, SGPP1, SGTB, SH3BGRL2, SH3BGRL3, SH3BP4, SH3BP5L, SH3GL1, SH3GL2, SH3GLB1, SH3GLB2, SH3KBP1, SH3RF1, SHISA4, SHMT1, SHOC2, SIDT2, SIGMAR1, SIK3, SIRT7, SKAP1, SKP2, SLC15A1, SLC16A10, SLC16A11, SLC17A1, SLC17A7, SLC1A5, SLC20A2, SLC25A11, SLC25A12, SLC25A28, SLC25A3, SLC25A30, SLC25A33, SLC25A36, SLC25A4, SLC25A5, SLC25A6, SLC26A11, SLC28A1, SLC28A3, SLC2A6, SLC30A2, SLC30A5, SLC31A2, SLC33A1, SLC35E1, SLC35E3, SLC35F5, SLC38A11, SLC38A2, SLC38A5, SLC39A2, SLC39A7, SLC39A9, SLC44A1, SLC4A1AP, SLC4A2, SLC4A4, SLC5A6, SLC67A1, SLC68A1, SLC6A2, SLC6A4, SLC6A8, SLC6A9, SLC75A1, SLC7A11, SLC7A4, SLC7A9, SLC8A3, SLC9A9, SLC9D1, SLK, SLTM, SLX1A, SMAD1, SMAD2, SMAP1, SMARCA5, SMARCAD1, SMARCD1, SMARCE1, SMC2, SMG6, SMG9, SMPD1, SMS, SMYD5, SNAP23, SNAPC5, SNCA, SNRNP200, SNRNP27, SNRNP40, SNRPA, SNRPE, SNTB1, SNX1, SNX12, SNX14, SNX15, SNX16, SNX21, SNX25, SNX27, SNX31, SNX5, SNX6, SNX8, SOAT1, SOBP, SOCS5, SORD, SORL1, SOS1, SOS2, SOSTDC1, SOX15, SOX18, SOX2, SOX4, SP3, SP5, SP9, SPAG9, SPART, SPATA18, SPATA22, SPCS1, SPDL1, SPDYC, SPEN, SPG11, SPI1, SPIC, SPPL2B, SPRED1, SPRY2, SPRY4, SPRYD4, SPSB1, SPSB3, SPSB4, SPTBN1, SPTLC1, SPTLC2, SPTY2D1, SQSTM1, SRBD1, SRD5A3, SRI, SRP72, SRSF11, SRSF4, SS18L1, SSR3, SSR4, SSRP1, SSX2IP, STAG2, STAMBP, STAP2, STAT2, STAU1, STAU2, STBD1, STIL, STK17A, STK38, STN1, STOML1, STOML2, STRADA, STRAP, STRBP, STRIP1, STT3A, STX3, STX4, STX7, SUCLG1, SUPT20H, SUPT6H, SVEP1, SYNGR2, SYT13, TACC1, TACC2, TADA1, TADA3, TAF10, TAF15, TAF1D, TAF2, TAMALIN, TAPT1, TAX1BP1, TBC1D20, TBC1D31, TBC1D7, TBCA, TBCB, TBP, TCAF1, TCEAL8, TCERG1, TCF7, TCHH, TCHP, TEAD4, TEDDM1, TENT2, TENT5B, TERB1, TEX264, TFAP2D, TFDP1, TFE3, TFEB, TGIF2, THBD, THOC6, THYN1, TIFA, TIMELESS, TIMM17B, TIMM44, TIMM8B, TIMM9, TIMP4, TIPRL, TJP2, TJP3, TLCD1, TM7SF2, TMC4, TMCC2, TMCO1, TMED1, TMED7, TMED9, TMEM106B, TMEM125, TMEM126A, TMEM135, TMEM158, TMEM165, TMEM183A, TMEM185A, TMEM200C, TMEM201, TMEM209, TMEM214, TMEM222, TMEM39A, TMEM39B, TMEM51, TMEM52, TMEM53, TMEM59, TMEM60, TMEM79, TMEM81, TMEM86A, TMEM87B, TMEM98, TMEM9B, TMX4, TNP1, TNRC6C, TOMM20, TOMM70, TOP1, TOP2B, TOP3A, TOPBP1, TOR1AIP2, TOR3A, TPBG, TPK1, TPP2, TPST1, TRAF3IP2, TRAM1, TRAP1, TRAPPC5, TRAPPC6B, TRAPPC9, TRIAP1, TRIB2, TRIM11, TRIM28, TRIM33, TRIM38, TRIM63, TRIM64, TRIM68, TRIP13, TRIP4, TRMT11, TRPA1, TRPC4AP, TRPT1, TRUB2, TSC2, TSC22D4, TSPAN14, TSPAN5, TSPO, TSPYL2, TSPYL5, TSR2, TTC5, TTF1, TTR, TUBA8, TUBAL3, TUBB, TUBG1, TUBG2, TUBGCP3, TUBGCP4, TULP3, TUT1, TWF1, TWF2, TXNDC15, TXNL1, TYW3, U2AF1, U2SURP, UBA1, UBA2, UBA7, UBAC2, UBAP1, UBE2B, UBE2E3, UBE2M, UBE2Q1, UBE2Q2, UBE2V1, UBE2Z, UBE4B, UBLCP1, UBR3, UBR4, UBTF, UBXN2A, UCK2, UGCG, ULBP1, ULK3, UNC13B, UNC13D, UNC5C, UNC93A, UPK1A, UPK3A, UPP1, UQCC4, UQCRB, UQCRC2, URGCP, URM1, USE1, USP20, USP25, USP3, USP30, USP4, USP9X, USPL1, UTRN, VAMP8, VAPA, VARS1, VCP, VEGFB, VEZT, VIM, VIPR1, VMA22, VPS25, VPS35, VPS36, VPS8, VRK2, VSTM2A, VWF, WARS1, WARS2, WDFY1, WDFY3, WDR12, WDR36, WDR45, WDR45B, WDR5, WDR55, WDR59, WIPI2, WIZ, WNK1, WNT5B, WRAP53, WWP1, XAB2, XDH, XPA, XPNPEP1, XPO4, XRCC1, YES1, YIF1B, YIPF3, YJU2, YJU2B, YRDC, YWHAH, YY1, ZAP70, ZAR1L, ZBED5, ZBTB10, ZBTB2, ZBTB21, ZBTB49, ZBTB9, ZC3H11A, ZC3H14, ZC3H7A, ZCCHC12, ZCCHC17, ZDHHC22, ZDHHC4, ZDHHC7, ZFAND2A, ZFP1, ZFP2, ZFPL1, ZFYVE21, ZFYVE9, ZNF107, ZNF154, ZNF175, ZNF211, ZNF217, ZNF226, ZNF235, ZNF24, ZNF250, ZNF280B, ZNF286A, ZNF304, ZNF326, ZNF346, ZNF383, ZNF395, ZNF410, ZNF43, ZNF45, ZNF451, ZNF462, ZNF503, ZNF512, ZNF532, ZNF564, ZNF575, ZNF622, ZNF638, ZNF773, ZNHIT1, ZSCAN2, ZSCAN25, ZUP1, ZW10, ZWILCH, ZXDC, ZYG11B

Column: 12861_2015_96_MOESM1_ESM.xlsx-S3-Unnamed_1
Genes (862): AACS, ABCA12, ABCB5, ABCC5, ABHD14A, ABTB1, ACADL, ACD, ACOT2, ACP2, ACP5, ACSBG2, ACSM3, ACTL9, ACYP2, ADA, ADAD1, ADAMTS18, ADAMTSL1, ADGRG1, ADGRG5, ADGRL3, ADRA1D, AFG3L2, AFM, AGPAT3, AICDA, AIF1, AIRE, AK1, AKAP17A, AKR1E2, ALAS2, AMTN, ANGPTL1, ANGPTL7, ANK3, ANKRD29, ANKRD33B, ANKRD34C, ANKRD55, ANKS6, ANPEP, AP4S1, APBA1, APCDD1L, APLF, APOBEC3A, AQP1, ARG1, ARHGAP25, ARHGAP26, ARHGAP45, ARHGEF39, ARID5A, ARMCX1, ARVCF, ASB17, ASCC2, ASCL2, ASCL3, ASIP, ASPN, ATF6B, ATP13A3, ATP13A5, ATP1A3, ATPAF2, B3GALT2, B3GNT5, BBOX1, BBS9, BCAM, BCAP29, BCL2L12, BCL2L15, BCL7A, BEND6, BICC1, BMP5, BOC, BOLL, BTNL9, C1QL1, C1QTNF8, C3AR1, C5AR2, C9, CA1, CA2, CA6, CABCOCO1, CACNB2, CAGE1, CALML4, CARD9, CASD1, CASK, CASQ2, CAST, CATSPER2, CAV3, CCDC148, CCDC27, CCDC39, CCDC54, CCDC73, CCDC78, CCDC83, CCDC88A, CCDC89, CCL25, CCN4, CCR10, CD180, CD46, CD79A, CD99L2, CDADC1, CDCP1, CDH10, CDH19, CDH6, CDK14, CDK5RAP3, CENPB, CENPK, CEP55, CFI, CFTR, CHAT, CHD5, CHEK2, CHMP4A, CHN1, CHODL, CHRDL1, CISD2, CLDN16, CLDN8, CLEC4A, CLEC5A, CLEC6A, CLEC7A, CLIC3, CLMN, CLUL1, CLVS1, CNKSR2, CNPY3, CNTLN, CNTNAP1, CNTRL, COBL, COG5, COL23A1, COL4A4, COL4A5, COL8A1, COLEC12, COMMD5, COMMD9, COX7A1, CPD, CPNE4, CPXM1, CRB1, CRELD1, CRIM1, CRTAM, CRYBA1, CRYGN, CSGALNACT2, CSN1S1, CSPG4, CTCFL, CTNNA2, CUBN, CXCL8, CXCL9, CYLD, CYP11A1, CYP19A1, CYP27A1, CYP2B6, CYP2U1, CYP3A4, CYP7B1, CYTIP, CYYR1, DAZL, DBH, DCC, DCDC2B, DCLK1, DCLK2, DCTN1, DDT, DECR2, DEFB124, DEGS2, DEPDC5, DES, DFFB, DIAPH2, DIO1, DLG1, DLG2, DMWD, DMXL1, DMXL2, DNAH7, DNAI3, DNAJC27, DNAJC6, DNMT3L, DOCK1, DOCK10, DPEP2, DPEP3, DPF1, DPP4, DPP6, DPY19L4, DPYSL3, DQX1, DRAM2, DSG3, DUS1L, DUS2, DUSP15, DUSP18, DUSP23, DUSP4, DUSP7, DYNLRB2, DYRK1B, DZIP3, EAF2, EBI3, EDIL3, EFCAB9, EFHD1, EIF4G3, ELAC1, ENDOG, ENKUR, ENPP2, ENPP5, EPHX4, ERCC4, ERLIN1, ERMP1, ESX1, ETFRF1, ETNK1, EVI2A, EXOC1, F2R, F2RL2, FAM124B, FAM161B, FAM174A, FAM76A, FAP, FASTK, FATE1, FBF1, FBLN1, FBXL16, FBXL19, FBXL2, FBXL4, FBXO36, FBXO47, FBXO6, FCRL1, FHIT, FHOD3, FICD, FKBPL, FLAD1, FLOT1, FLT1, FMO2, FMO4, FOSL2, FOXD3, FOXM1, FOXO4, FOXRED1, FRMPD4, FRY, FUT7, FYB1, FYCO1, GABRA1, GABRA5, GABRG2, GALNT17, GALR1, GAREM1, GBA3, GC, GCAT, GCHFR, GDF10, GEMIN8, GFRAL, GGT5, GH1, GJC3, GJD4, GLCE, GLI2, GML, GOLT1A, GPR135, GPR142, GPR158, GPR35, GPR37, GPR6, GPR62, GPR83, GPR88, GRB14, GRIA3, GRID2IP, GRIK1, GRIN3B, GRM1, GSDMC, GSTA3, GUCA1A, GUCY1A1, GZMM, HACD1, HAPLN4, HAUS7, HBM, HDAC3, HEMK2, HIF1AN, HIGD1B, HILPDA, HMGN5, HMX2, HOGA1, HOMEZ, HOOK1, HOXC5, HPDL, HS3ST1, HSD17B13, HSD17B7, HSDL2, HSPA12B, HTR2A, HYAL2, HYOU1, ICA1, IFI6, IFIT5, IFT70A, IGF2, IGFALS, IGFL1, IGSF3, IKBIP, IL12RB2, IL13RA2, IL17RA, IL17RD, IL17RE, IL1RAPL1, INHBE, INS, IRAK2, ISG15, ISG20, ITGAM, ITPRIPL2, JAM2, KANK1, KBTBD6, KCND3, KCNG1, KCNJ8, KCNK17, KCNQ3, KCTD18, KCTD19, KCTD6, KERA, KIF5A, KIR3DS1, KLHL1, KLHL23, KLHL26, KLHL27, KLK15, KLRD1, KLRG2, KPRP, KRT222, KRT31, KRT75, KRTAP1-1, KRTAP12-2, KRTAP6-3, LANCL3, LAPTM5, LCN9, LCORL, LDB2, LDLR, LENG1, LGALS7, LHCGR, LHX1, LHX8, LIM2, LINGO2, LIPE, LMNTD1, LOXL3, LPAR6, LPCAT2, LPIN2, LRCH4, LRP8, LRRC32, LRRC34, LRRC46, LRRC4C, LRRK1, LRRK2, LRRN4, LRSAM1, LTB4R2, LTBP2, LY96, LYG2, MACROD1, MAD1L1, MAL, MAMDC2, MAP3K2, MAP3K4, MAPK4, MAPK8IP3, MARVELD2, MATN4, MBLAC2, MBP, MED23, MEGF10, MEOX1, MEST, MEX3A, MEX3B, MINPP1, MITD1, MMP12, MMP16, MMP23B, MMP24, MMP25, MOS, MPI, MPST, MRGPRX2, MRTFB, MS4A2, MSRB3, MT3, MTUS1, MUC1, MUC15, MUTYH, MXRA5, MYEF2, MYF5, MYL1, MYOD1, MYOT, MZT2B, NAPB, NCAPH2, NCOA7, NDE1, NDST2, NDST3, NEB, NEDD1, NEDD9, NEK4, NEK6, NEURL1, NEUROG1, NFATC4, NFE2, NFE2L3, NHERF4, NID2, NINJ2, NKAIN2, NLRP3, NLRP5, NOL3, NOXA1, NPBWR1, NPC1L1, NPHP4, NPY1R, NRXN1, NSUN6, NTF3, NTS, NUAK1, NUDT16, NXPH2, NXPH4, OCRL, OGFRL1, OGG1, OGT, OR5M3, OSTN, OTOF, P2RX1, P2RY13, P2RY6, PADI4, PAQR4, PAQR9, PARVA, PARVB, PAX1, PBLD, PBX4, PCDHA3, PCDHB13, PCLAF, PCSK1, PDCL2, PDE4A, PDZRN3, PGBD1, PGPEP1, PHACTR3, PHC3, PHF2, PHGDH, PHLDB3, PHLPP2, PI15, PIGV, PIK3C2B, PIP4K2A, PIPOX, PKD2, PKNOX2, PLA1A, PLAAT3, PLAAT5, PLCB1, PLCB2, PLCB4, PLCD1, PLCE1, PLEKHA2, PLEKHG4, PLN, PLTP, PMP2, POLM, POU1F1, POU4F1, POU4F2, POU4F3, PPARA, PPM1H, PPM1L, PPP1R3A, PRAME, PREX1, PRG3, PRG4, PRICKLE3, PRKAA2, PRKCE, PRKD2, PRLR, PROX2, PRR16, PRRX1, PSD2, PSEN2, PSMB8, PTGR3, PTPA, PTPRB, PTPRE, PTPRR, PYCARD, PYGM, QPCT, QTRT2, RAB29, RAB2B, RAC3, RAD21L1, RAG2, RALGPS1, RAPGEF6, RARRES2, RASEF, RASGRP1, RASSF4, RBM46, RBMS3, RCAN1, RD3, RDH5, RERGL, RGP1, RGS3, RHOJ, RNF185, RNF214, RNF217, RNH1, RORB, RPE65, RPRD2, RPS6KA6, RSAD1, RUNDC3A, RUNX1T1, RUSC2, RWDD2A, RXFP1, S100A13, SAMD8, SCG5, SCN3A, SCRG1, SDR9C7, SEC22C, SERHL2, SERINC5, SERPINB7, SERPINF2, SETX, SF3A2, SGK3, SGMS2, SH2D1A, SH2D4A, SH3BGR, SHANK3, SHROOM2, SIK2, SIL1, SIRT3, SIRT4, SIX1, SIX3, SKAP2, SKIL, SLA, SLC10A1, SLC12A3, SLC13A5, SLC14A1, SLC16A3, SLC16A7, SLC17A3, SLC17A5, SLC22A17, SLC25A24, SLC25A31, SLC35A3, SLC35H1, SLC45A3, SLC46A3, SLC51B, SLC52A3, SLC5A10, SLC5A7, SLC6A14, SLC8A2, SLCO1A2, SLITRK1, SMARCD3, SMOC2, SMPDL3B, SMTN, SMYD4, SNX17, SORCS1, SOX5, SPAG11B, SPAG4, SPATA4, SPATA7, SPEG, SPESP1, SPG7, SPHK1, SPHKAP, SPINT1, SRCIN1, SRD5A2, SSH1, SSNA1, ST3GAL5, ST3GAL6, ST6GALNAC6, ST7L, ST8SIA6, STAMBPL1, STARD4, STK26, STK38L, STRA6, STYX, STYXL1, SUDS3, SUFU, SULT1E1, SUN2, SUN3, SUPT3H, SUSD4, SV2B, SYN2, SYNC, SYNGR1, SYNPR, SYT11, SYT4, SYTL4, TAL2, TARDBP, TBX4, TCEAL6, TCEAL9, TDRD10, TECR, TEX10, TEX9, TFAM, TFCP2, TFPT, TGM3, TIMD4, TLNRD1, TLR10, TM4SF18, TM6SF1, TMEM101, TMEM131, TMEM156, TMEM202, TMEM215, TMEM225, TMEM231, TMEM25, TMEM45A, TMEM80, TMOD2, TMPRSS15, TMTC1, TMX3, TNFRSF8, TNIK, TNN, TOB2, TONSL, TOR1AIP1, TP63, TPI1, TRAIP, TRDN, TREM1, TRIM59, TRIM6-TRIM34, TRIM7, TRMT10A, TRPC7, TRPS1, TSC22D3, TSPAN10, TSPAN15, TSPAN18, TTC16, TTC33, TTC36, TTC38, TTC7A, TTLL6, TYW1, UBXN10, UFSP1, UGT2A3, UGT2B11, UHRF1, UNC5CL, UNC5D, UPF3A, USP24, USP40, VAMP2, VAMP4, VAMP7, VIL1, VIP, VMAC, VN1R2, VPS13D, VPS53, WBP2NL, WIPF3, WNT2B, WTIP, XKRX, XRCC3, YIPF2, YIPF7, ZBTB20, ZBTB22, ZBTB24, ZBTB45, ZBTB8A, ZDHHC1, ZDHHC23, ZFP37, ZIC3, ZMYM2, ZNF2, ZNF248, ZNF26, ZNF280D, ZNF287, ZNF367, ZNF384, ZNF420, ZNF483, ZNF569, ZNF596, ZNF618, ZNF646, ZNF692, ZNF696, ZNF697, ZNF771, ZNF84, ZP2, ZSCAN20

Column: 12861_2015_96_MOESM1_ESM.xlsx-S7-Supplemental_Table_S7_qRT-PCR_primers_Sequences_5_-3_of_reverse_transcription_qRT-PCR-specific_primers_of_candidate_genes_expressed_in_bovine_embryos
Genes (13): ACTB, ANXA3, B2M, DNMT3A, EGR1, GAPDH, GATA2, HNF4A, ID3, NANOG, PLK2, PTPN5, STMN1
